Paper: PMC5517520 (part 53 of 64)
Source: Rummagene, which extracts columns of genes from supplementary tables. Genes are given as human symbols even where the study used another organism, and not in the table's order.

Column: 41598_2017_5960_MOESM3_ESM.xlsx-Supplementary_Table_3-Unnamed_122
Caption: kinase substrates from PhosphoSitePlus6, we generated high, medium and low stringency consensus motifs for **3**  Supplementary Table 3
Genes (2333): SMAD6, GAPDHS, CSMD3, HTT, MIP, AFAP1, AAK1, HSD17B4, CYLD, SNX9, SPATA31C1, LRRC43, ECPAS, AXIN1, ERCC6L2, MDC1, MTMR6, GRB14, TMEM168, VMP1, POLR1A, TUBGCP6, KIF13B, TAS2R13, DOK7, EHBP1, DENND4A, AGBL3, RBM44, NCOA6, CLEC4M, CPT1B, TJP3, ZFYVE26, SALL2, MUC19, RABEP1, ARHGAP31, ZNF266, ADGRB3, TUBB2A, GPR101, MBD4, RNF19A, OVOL2, SRRT, ALDH5A1, NLRC4, EPB41L3, PRICKLE2, BCL2, SRGAP2, RSPH10B, PRRC2C, S100A5, ANKRD13D, SRSF8, KRABD3, DMBT1, GPHN, EFCAB14, TUBB6, SYNGAP1, FADD, F2RL3, CARMIL1, SLC16A1, FGD3, TMEM131, TCF7L1, SLC4A3, ZIC2, PER1, MSH2, OR13F1, LMNB1, CFAP97, TYW1B, E2F4, NIPA2, DCAF8L1, SYT4, LGI2, ERN1, NWD1, CASKIN1, BICC1, ZBTB49, ZGRF1, HMGCR, EDAR, TCOF1, NPM3, CLSPN, VCP, CCDC141, WASHC3, FBXL13, CCKBR, RPS6KA4, ASCL3, ZMYND15, MAP10, NTAN1, TRAPPC9, HSF2, LSAMP, RPLP0, IQGAP1, TRIM24, ERAP1, DNAJC11, FHOD3, PPFIBP2, BCAM, GABBR1, ZC3H4, BPIFA1, GOLGA7B, TUBB1, SRPRA, XRCC2, TARDBP, GOLGA4, PIEZO2, CYP26C1, NDUFA9, KIFC1, RBMY1B, SBNO1, FLRT3, CAMK2A, FAM81A, GABRA1, ESPL1, RING1, LAX1, WHRN, AAGAB, UPP2, CCER1, PTGDS, ZZEF1, NBEAL1, C2orf78, SLC25A44, RAI14, ABTB3, EGR4, LRCH3, AFF2, SNX16, NEK7, ZBTB9, DUX5, KIAA1210, OTUD5, SHROOM3, KBTBD7, NET1, NOLC1, HMCN1, GATA2, PDYN, PDZRN3, VEZF1, ALDH1A2, SLC4A5, ADD2, SPTBN4, AKNAD1, RTEL1, NRG2, SGCG, IFNAR2, SPAG17, INTS4, GPC6, TASOR2, FAM114A2, ZNF827, HPS4, OR2AT4, INTS2, PIK3R3, NUMA1, LRRC8A, ARHGEF10L, ADAD2, F2RL1, KRT10, TRIM28, IRF2BP1, UHRF1, GOLGA6L4, DENND4B, GOLGA3, SLC17A9, RGPD5, HSPA9, ITSN2, HIC2, NFS1, IFT25, RRAGD, SGF29, SYNE1, TLK1, QSER1, SPEG, ADGRL1, IFT140, GNAT3, ACO2, BMP2K, RPGR, NBEAL2, ZFYVE16, LIG3, CORO6, SNAPC4, LNPEP, CXXC4, NEK10, STX2, TUB, NGB, TEX261, ZG16, UBQLNL, RBM15, MAML2, C1QTNF9, SLFN14, PHF24, CASS4, KMT2C, SMU1, RASGRF2, COL5A3, NUTM2G, PITPNM2, HIC1, MATN2, PPP1R12C, PTPRU, CDH22, STK11IP, EGFR, CITED2, RIMS2, IL6ST, MAGEB6B, SEC31B, SACK1B, ATP11C, KCNK16, CCDC110, NCKAP5, CACNB4, AZIN2, CTNNB1, TICRR, ZFYVE27, JAK2, ACAN, TECPR2, CXorf58, CEP250, DST, MYLK4, TUBB8, CYP51A1, CELF1, ZFP36L2, TRIP12, SMPDL3B, ICE1, LRRK1, SPATA31C2, KIAA1614, PLEC, NUTM2D, NANOGNB, PWP2, MICAL3, ABCC4, ACOD1, CCNL2, NUTM2E, SMARCA4, DNAH3, ERICH5, MUC16, USP27X, CNTN3, CWH43, TRIM44, NF1, PPP1R12A, DHODH, FAM177A1, TSC2, AVIL, DNAJA2, IGF1R, CCDC178, SETD7, OR5AN1, CARD8, KRT73, GPATCH8, NEDD4, MALRD1, USP38, LZTS3, SLC45A1, KLHL29, HPDL, FOXP4, C10orf120, PLEKHA4, CFHR1, PDE5A, MTMR3, SPTAN1, EPPK1, FAM174A, COL4A6, ASIC4, RPN2, EVI2B, RUSF1, NOM1, ATP6AP1, SEC63, ZCCHC10, HOXB3, CSNK1E, FLNB, REV1, MXRA5, CHRND, DZIP1L, PIAS2, CD47, PDCD1LG2, HDAC7, PKN1, POM121L2, BAIAP2, MATN3, ANGPTL2, GIGYF1, SLC13A3, UBE4B, DOCK7, YME1L1, PNN, DISP2, CALN1, NCOR2, PER3, PEX1, ADAR, CDSN, UBN1, ERCC5, DOP1A, YKT6, PPP1R14C, DEFB112, FCHSD2, CCNL1, TRIM33, LYSMD2, CLSTN1, C2CD5, SLC2A2, DNAI4, OR8A1, BABAM2, SNX18, VSIG1, SLC8A1, PTCH1, TERT, COPS7A, KIF14, SCARA3, EDRF1, NUP98, DYNC1LI1, RAP1GDS1, RTBDN, MAP3K7, STAT5A, C6orf132, ABCA2, REG4, TTF2, ITIH1, TWIST1, WASHC2C, KRT23, NFATC4, GALNT17, NUDT16, ADA2, FAM199X, CFAP57, SRGN, GPR139, SDCBP, ADGRV1, VCAM1, KIF17, ICE2, SIPA1L3, MIGA1, HK3, TNS2, IQGAP3, CNTLN, OTOF, BIVM, OCLN, TTC17, SH3BP5, ZNF577, ANKRD34B, PAOX, MTOR, SHPRH, E2F1, VSTM5, GAS2L2, DCTN2, TMEM74, OLIG1, RSPH10B2, ILF3, ABCA9, OR5P2, NPRL2, SEC24B, PALM2AKAP2, BIVM-ERCC5, GLYR1, TBX3, SLC8A2, SIX3, VPS13C, LYST, TNN, FOXA3, RYR2, CIMIP4, ADAMTS10, RNPS1, KLB, VIT, ARHGAP11A, EPS15L1, GOLIM4, CCDC150, CD84, CCDC30, FAM217B, FASTKD4, CD44, EDEM3, ADGB, AKAP8, RORC, AP3B1, IRS2, TBX19, C4BPA, LAMA2, CHN1, CCPG1, SMTNL2, PIK3R5, UTY, TNRC18, POM121, KCNA6, MAP4K4, EMILIN1, SPOCD1, ZNF253, MUC3A, WNK1, RPN1, OR8G3, RBMX, CAPN15, SLC38A7, SLC7A14, HP1BP3, INPP5A, GOLGB1, ABCB1, CFAP52, CAAP1, RGPD3, ARRDC3, CDKL3, SNIP1, SETD4, RTP5, SLCO5A1, MED12L, CTBP1, PSD, GRIA3, MAN2A2, SLCO3A1, BCAR1, CCDC186, KMT2B, PIK3R1, ZNF699, LDHC, SRL, ZBTB35, ZSWIM6, CHD7, GRAMD1A, KAT6A, RS1, KIF11, CCDC82, ADCY1, COG7, CBL, NEMP2, HNRNPA0, TIPRL, LUZP1, JUND, EHD3, USP40, ACD, TLL1, SQLE, GLIS2, FRY, BATF2, PCDHGA10, FTSJ3, SSMEM1, MINDY4, FOXD2, CREBBP, RASGEF1B, SHC1, TRPC1, FBXO42, HDX, TMEM117, IARS1, ADAMTS8, AKAP3, RNF17, FIRRM, BCL3, MSX2, ZNF778, KRT17, CDK11A, RAB2B, TDRD9, UQCRC1, NPR1, KDM6B, KRT6C, CENPF, PDZD7, HADHB, CDK13, ZNF282, ATAD2, CNST, CDH26, CIC, CTDP1, ASZ1, ARFGAP2, EVL, DNAH2, PLPPR4, C20orf96, IQSEC2, HIPK2, E2F3, RAPGEF6, SAFB2, GAS2L3, BCO2, SLC5A8, SRRM2, WRAP53, BHLHE22, YY1, AK7, SLC27A1, SDHD, DDX52, MYO3B, EGLN1, FREM2, FBXO34, PCDHB8, ODAPH, PPFIA3, SETD1A, TUBB4A, AMMECR1, NSUN7, ABCB10, SLC39A7, STAMBP, SWT1, TAS2R1, ERCC4, ARID1B, NINL, TTC21B, TBC1D4, SPTBN1, ARHGAP44, SMCHD1, EIF2D, MYOZ1, EIF3C, KBTBD6, HOXA1, CNTN6, MAGI1, SESN3, TNRC6B, BCORL1, UNC80, RAD17, DGKI, GRIP1, NDEL1, LRFN3, TUBA4B, C1QTNF3, PARD3, MYL3, PBXIP1, CHD2, TET1, CLCN4, DLGAP5, RALGDS, MRPL44, ATG16L1, TUBB4B, HPS5, HOXA11, CDK5RAP2, SRSF7, RIMS1, CUEDC1, HNRNPH2, SLK, SLC6A6, RNF212B, CDH8, HDAC10, RASIP1, STXBP5L, MAGEA8, ITPK1, SUSD3, SLC26A1, THOP1, DOCK2, PCDH15, KPNA2, GRM5, GPC4, PRMT3, BCL9, PLEKHG1, FAT1, SLC4A10, SHOC1, NAV1, RAPGEF2, WDR11, MAP3K12, KNL1, POU4F2, PARP14, ADAD1, DAGLA, FOXJ3, KRT9, SAMSN1, COL17A1, METAP2, POLR3E, ZSCAN25, CD207, CCDC40, PSMD8, DCAF6, IPCEF1, ATP8A2, NCOA3, SLC22A15, PASK, METTL25, LTBP3, PCDHB6, SYNCRIP, FAM193A, SCN3A, PIAS4, PGBD1, MPDZ, GFY, SRGAP3, S1PR3, PPP1R26, CDX1, ATP2A3, RACGAP1, OR51B2, WDR75, COG8, SLC22A31, PRPF19, DOCK11, EMSY, SCN1A, EPB41L5, CDH11, ZNF142, TTC23L, MED12, DNAI1, INTU, KDM4C, PRKG1, EPHB6, ELP1, USP54, ARPP21, DDR2, UGGT1, AKAP12, KIF3B, PROSER1, ARID3A, NUP58, HNRNPL, PKNOX1, C22orf31, SP8, MT-ND2, SLC9A3, CCR8, ZNF90, ARHGEF18, APOL1, TSPAN10, TMC2, TBC1D8B, ADRM1, GRAMD2B, MAPK8IP2, TBC1D1, PAPPA2, NMBR, RAB2A, ADGRG6, NID1, IQSEC1, ITPR2, MYRIP, DOCK3, BRD3, TAF5, KRT5, TSC1, CEP85L, SLC2A12, OR13C9, TDRD6, SBF1, PLEKHG5, FAM111A, ARMCX1, MTSS2, GDF2, RBM19, OLFML2A, TCP10L, TMEM26, VPS8, MCM3AP, TBPL2, ZNF584, TRO, RIPK1, TBL1X, ITGB1BP1, BLTP3A, ADAMTSL3, MBTD1, ITGA5, LRP12, BAHCC1, GOLGA6L9, DSCAM, DDIT4L, PRP4K, RAB17, PKHD1, CNOT3, DMD, PRCC, SCAF1, CNTN4, ZNF516, KAT6B, TNFRSF4, UBTF, INTS12, ARHGAP17, FLT3, SIPA1L1, TSKS, ETAA1, LIMCH1, TNC, C10orf67, STRADB, HEATR4, UGT2B17, SLC36A3, KRT6B, CRISPLD1, SMARCA2, CCNYL1, PPP1R18, TEX2, BCL11A, CP, GPR37L1, NEK1, TOGARAM1, DCLRE1C, ACSL4, MDN1, PYROXD2, VSIG2, JCAD, NCOR1, PEX3, CHIA, KIF13A, ANKS1A, ABCC3, AZIN1, MLLT10, BRDT, NHSL1, MAST2, OSER1, POLE2, SYT13, C5orf34, BMAL1, PCDHB2, GRK1, BRWD1, AMOT, XPO4, C19orf47, CCT4, MRTO4, ALK, PLXNB3, CEBPB, ZBBX, CNNM1, MTM1, SPG11, PSMC6, STARD13, SLFN11, SLC7A4, KAT7, ZSWIM5, EGR1, HIVEP2, LRCH1, IGF2BP2, PPP1R3A, ZC3H10, EIF3M, RALGPS2, CCSER1, FER1L6, SGIP1, CTNND1, COG3, CD40LG, PRIM1, VPS50, ARID3B, PHF3, TUBA4A, TRIM64, PHF8, KMT5A, CRELD2, MAPK6, EN2, FAM9A, MAP3K5, ZNF217, ERAP2, PM20D1, TMEM120B, KIF1A, ANKMY1, AADACL2, BLNK, NFKBIE, GHITM, FBL, RTKN2, DHRS13, ATRNL1, ZC3H12C, ATP13A4, PKP3, NBPF10, SRCAP, PGR, BRD4, ARHGAP22, IFFO1, BRMS1, C1GALT1C1L, FAM171B, GALE, KIFC2, PANK4, SLC6A20, CCNT2, AP3B2, MUC12, APBB3, IFT52, OAS1, VSX1, PLCH1, NUTM2B, CDKN2AIP, ZEB2, CACHD1, PCDHB4, OR51A2, KIAA0319, COL12A1, TUBB3, NCK2, EFCAB13, RALY, PTPRD, SWI5, KIF5B, SHCBP1L, EHMT2, TUBA1B, EIF2S3B, HYAL1, FIP1L1, NUP62CL, NCLN, SMG6, OFD1, PABIR1, ANKRD35, ZMYM3, TMEM151B, SH2D5, FAM174B, RAB11FIP4, ASTN1, BRAF, AKNA, ATP2A1, TMEM190, MMP1, MTCL2, PIN1, MAP3K1, BMPR2, CCNT1, GABRA3, FAT4, GLI2, SLC26A5, MRPL45, ALDH6A1, RHBDF2, GRK6, SYCP1, PIBF1, RABL3, CNTNAP3, FAM50A, ESF1, CUX2, ZWILCH, SLFN13, PRMT2IP, COX5B, FRMD3, CNTNAP5, HIVEP3, DDX49, MLH1, ZNF646, JAKMIP1, SPDYA, MAST4, ZBTB22, HNRNPA3, NIBAN1, MCTP1, SMARCAL1, PHLPP1, DMWD, OR5V1, ANO1, OTUD7B, CYP4B1, ETFA, DUSP22, BRPF1, TRPC4, NBPF19, GABRP, CHD8, PTPN12, GUF1, SMIM20, ERC2, DNAH10, GRIK4, NEXMIF, CEP350, SYBU, TLR4, ZNF541, CACNA1G, FRMPD3, VPS13D, WIPF2, OGA, GEMIN5, SPART, TMEM64, FAAH, KRT7, PTCD3, INTS11, ZC3H18, EXOC4, SH2D1A, TNIK, OSBPL8, SEC62, ZFP91, PDZD2, JPH4, UTP14C, ADARB1, KDM7A, CGRRF1, NIPAL3, OSBPL6, TOPBP1, LAD1, IREB2, SLC12A5, INTS6L, PPP1R15A, FGFR4, FLNC, SCN9A, TPP1, PRRC2A, SETD1B, PARP4, SOX3, PFKL, SLC35D4, WIPI1, CABLES1, WDR43, SDAD1, DSCC1, LRRFIP2, WDR4, CGN, LRRC49, SCN2A, SIRT2, GPR158, FAM133A, MEX3C, ACLY, KAT5, BCLAF1, BUD13, FAM193B, PGAP3, RYBP, KDR, ARHGEF19, C10orf88, ABCC9, SLC8B1, DSCAML1, ARMC1, CLIP2, MED8, C7, OR8S1, MAP2K4, GPR107, PRR5, TMEM39A, POLR2A, TEX264, RNF217, TSGA10, KLC4, FAM120C, TRIP11, APOB, DAB2IP, RBMY1F, RFX1, PRPSAP1, FAM194C, TOR3A, GIPC1, SLC17A1, SIDT1, LHX5, TPP2, GSDMC, PCDH7, MACF1, CPPED1, RNASEH2B, RGMB, RPRD2, SNCAIP, IRF3, CACNA1B, YWHAG, CMYA5, SNX6, PDZD9, CHRM1, MTTP, TBC1D5, RIMKLA, ATP2A2, SLC35A4, TUBA3E, MAK16, INPPL1, PGC, URB2, BICRAL, EME1, TUT4, NRXN2, SMAD7, DISP1, MARF1, UPK3A, LRRC58, GXYLT1, MFAP1, ANKHD1, LRFN1, ZFP36, REPS1, MUC21, PRPF40A, UBR3, UNC93A, MIDN, TMEM209, KMT2A, TEX15, CFAP44, AAMP, EXPH5, BDP1, COL1A2, MAGEC1, EHD1, GBP3, KIAA1217, MARVELD2, NPAT, CHD1, SGSH, RNF216, MCAM, CDH10, ZNF503, SUCO, FAM184B, ZFHX2, COL6A5, NBPF1, ABCB11, DCAF16, MMUT, ZCCHC18, CIRSR, ZNF281, ZNF423, ITPR3, FAT2, PLS1, MGA, FUS, POLR3D, MAP7, ABCA13, TACO1, ALDH1A3, MAGEB6, NAB1, NAIP, BCAN, DCAF8L2, ANKRD62, GRM4, TGFBI, CHGB, SMG7, DYRK1B, PURA, ZFAND4, NOL9, HNRNPAB, ANAPC4, YTHDC1, BGN, SUCLG1, ITPKB, DGKD, SP4, HNRNPA1L2, TGS1, CIP2A, PEAK1, MSANTD3-TMEFF1, CFAP47, AMER1, UBN2, ADGRL3, RAD51AP1, PDGFRB, CRYBG3, NKTR, ZBTB4, THRAP3, MIA3, STXBP1, GIT2, DMKN, NARF, PLA2G4B, PUS7, PRKDC, SLAMF6, HERC2, RAB3GAP1, DNMBP, HCAR3, XDH, KRCC1, TRIM11, ARL17A, PSEN2, CACNA1D, KCNJ10, ZNF746, DLC1, ZNF524, DUOX2, LMO7, ANKRD31, CADPS, SLC35B1, QSOX1, OSBP2, TNXB, CDC42BPB, CPNE4, MAP1B, ZEB1, RPL4, C17orf75, CCDC106, SDR42E2, SAMD3, ZNF486, HTRA1, CNNM4, KRT77, THPO, NHERF4, SSH2, CABP2, AGTR1, THAP11, GRXCR1, ROR1, SLC6A14, IFI27, RPAP3, IL11, MYT1, RALBP1, COL6A6, DRC1, HEY2, PNMA3, PAXBP1, RFTN2, MAP3K10, SLC24A2, RIN3, ZDHHC18, GPATCH4, ELFN2, GOLGA6L10, PCDH11X, ATN1, GOLGA6L19, ANK2, CUX1, ZBTB10, APC, PLG, KIAA1549L, SFMBT1, MUC4, TAOK3, OLFML2B, VCPKMT, POGZ, PCDHGA6, SATB1, WFS1, BRD2, BAMBI, GOLGA6A, TUBA8, TRRAP, PURB, EVX1, AHNAK, CCNDBP1, NEMF, TMPPE, MCF2L, SP7, LAMB1, P2RY10, ARFGAP1, RIPOR2, PAH, OR7C2, ITGA1, KAT8, SETX, MTNAP1, EIF2AK2, NLRC5, TUBB, MLPH, SNAI2, ATP13A3, UNC13A, RNF111, PPIF, AFF1, CFDP1, DNAH6, MOV10L1, PRPF40B, TOMM70, MIIP, KCNMA1, TP53TG5, HDC, IDE, TM4SF19, NRP2, HSPB7, TBL1Y, SREBF2, ANKRD13C, TBC1D32, CARD19, RGPD2, USP15, USP24, NAV3, SPATS1, VCAN, OSBPL7, RAPGEF1, COG2, SPON1, IL1R2, DPP6, CENPO, MCIDAS, FBXO43, SOWAHA, FGD5, HEATR5B, AXIN2, TP53RK, ZNF106, RLIM, RGPD1, DTHD1, HECTD1, RXFP1, SACK1D, ATRX, LZTS2, IL7R, NSD1, RGS11, USHBP1, PIGG, AGAP2, GRB7, RP1L1, TUBD1, BAG1, COL19A1, PRPF3, EHD2, MUC5B, DDX53, MPND, PRX, ELP3, GOLGA5, CNOT6, AEBP2, MICU3, HSPA2, GPLD1, GCDH, KIDINS220, HELQ, NT5DC1, KIN, IMMT, OBSCN, PAFAH2, CCT3, ONECUT3, PCDHGB2, SLC35D2, EIF3CL, TTC28, CEP135, SLCO4A1, CAMSAP2, ZNF148, C3orf52, FOXO3, MEF2D, PALM3, ESYT2, RFX7, BRCA2, UCKL1, SFMBT2, CPLANE1, CATSPERD, RMP64, CCP110, PITPNM1, CYTIP, TIPE3, MAPRE2, USB1, MYH15, RASAL3, PNPLA1, CACNA1I, SLC35E1, DZANK1, SLC71A2, FAM216A, REXO1, PIM1, VCF1, TUBA1A, E2F2, MAGEC3, R3HCC1L, CTDSPL, ANKZF1, CDYL2, KCTD8, SETD5, ZFR, ENPP5, ATR, FLNA, ZP2, ZFHX3, CLASP2, MGAT4A, MAGED4, PKD1, ELFN1, MDFI, RIF1, PNPLA6, TENM3, G6PD, REV3L, DIAPH3, LRRTM4, UBR4, MAP3K13, DPEP2, PLXNC1, MYO18A, ZMAT1, SDF4, NES, DCUN1D3, NBPF3, IGSF22, HERC5, ZNF12, NEFM, ARID2, TLR9, TMEM87A, MPHOSPH8, COL9A1, LOXHD1, KLHL40, ARHGEF11, ZC3H12A, EID1, DUS1L, PTPA, LOC102724159, BTLA, KATNAL2, SLCO2A1, LRBA, DOCK9, KRT20, C5AR2, RAI1, KIF26B, PGGT1B, PCDHGA1, ADAM22, TOR1AIP1, LRRTM2, LRGUK, BEST3, ESCO1, YRDC, SNX33, ZFHX4, FBXO41, GLS2, FZD7, RHBDL1, ATXN7L1, OLA1, AGA, ATP10B, FAM156A, SPOP, TUBB2B, UBQLN2, C19orf44, PLOD2, MNX1, MAOA, CALCR, LFNG, RNF169, AKAP8L, TDP1, CD109, ZNF668, CSF1R, DUX1, TUBA1C, TMF1, MAP3K4, RGPD8, RNF40, KRT15, FBN2, ANKS6, SETD2, SCN10A, TMEM44, SLC7A1, CATSPERG, PCDH17, PRC1, MYO15A, GABRE, NKX6-1, FAM219B, CASKIN2, FSTL4, FBXO40, PRMT7, BAG6, SLC7A6OS, GJA3, PIH1D1, L3MBTL2, NFE2L1, BLTP1, UTRN, MIDEAS, ARID1A, AKAP4, EIF6, TMEM132B, EYS, MTCL1, GRID2IP, ZNF609, ZNF514, PUM2, SLC35B2, CTSB, LMTK2, ZBED5, STYXL1, STARD4, PCNT, IQGAP2, NOC2L, SLC66A1, PCDHGA11, RABGAP1L, AP4M1, GPT2, ATG2B, SPAG8, WDR73, SIX4, ICA1L, CDH6, EIF2S3, SP1, WNT8B, SEMA7A, TTYH1, ACADVL, KIF3C, PCDHGA7, BMAL2, PRR14, HMGXB4, PRSS16, RASSF9, NUAK1, ASH1L, UBE2Z, CPEB4, IK, HNRNPH1, ZNF878, CCDC192, PTPN13, KRT76, TMEFF1, KCNC4, FAM221B, PPHLN1, CLMP, MT-ND6, UPP1, NUFIP1, SMG1, COG4, TEX101, SPTBN5, LOXL4, ZNF639, RANBP2, CYP7A1, SLF2, LRFN2, ZBTB44, FAM135B, KRT6A, ADGRE1, DCAF5, KNTC1, WBP2NL, TLCD5, HCN4, L1TD1, GBE1, SYNM, CEP170, NDUFAF6, ARHGEF17, ANAPC7, PIK3R2, KRT26, RBMY1C, SBNO2, G2E3, PKDREJ, TCN1, UBTD1, SYTL2, FOXA1, PGRMC2, FAM204A, TGFB2, MMP27, PNISR, CEP89, PCDHGA3, ST3GAL1, CAMTA1, ELOA2, PRAG1, GRIN2D, THEMIS, SRP68, BIRC6, ZNF687, CCDC83, PITRM1, RBM15B, PPFIA1, ANK3, ZNFX1, CDH18, CAPN14, UPF2, HIF1A, NHERF1, DDX60L, CKAP4, NBPF9, CEMIP2, PROM1, STAU1, SF3B1, LTN1, PCNX1, ZNF169, THOC1, NCOA2, LARS1, NPY4R, CASP8, RGS14, LRRC40, FDX1, RFT1, CDK11B, STAT5B, ATAD2B, PDS5B, NSMCE1, ACAP3, PDHX, CFTR, SMYD1, CDK17, HRNR, ASPG, PKHD1L1, FAT3, FCHO2, SREBF1, DDHD2, DACH1, SANBR, AKAP7, TUBA3C, CELSR1, IPO11, TLN1, HNRNPR, CARS2, PLEKHG3, TSSK6, REC114, LRP1, ZC3H7B, TTLL11, ZUP1, NEK4, MYO6, CDH15, CLCN5, AGER, PIGR, MYO5A, CCDC144A, GNL3, GRM7, KIF26A, EPHA8, SIRPA, NBPF8, UTP14A, TNRC6C, EDC4, CDH9, BPTF, HUS1, SP3, JHY, USP32, CATSPER4, RTN4, KDM4B, EPB41L2, CWC22, CENPE, SLC29A3, BCL11B, RSF1, LARP4, TXNRD1, HK1, BCAP29, TRAPPC8, PDGFRL, ZNF462, MED1, VPS41, WDR6, OR2L5, SLC39A12, DHX36, CXXC5, TRNT1, IFI16, ARHGEF12, EGR3, ADGRL2, DBF4B, OR11H6, CRTC2, COL11A1, CCDC138, NPTXR, AIFM1, RAPGEFL1, CBX2, TDRD5, SRP14, AKAP13, MMRN1, PSME4, MINAR1, SOWAHC, HNRNPA2B1, COL24A1, TTC16, CLCN6, MEPE, NAP1L3, TANC2, DDHD1, NIN, ANKRD11, WAPL, RTTN, TRIO, PTBP1, SIPA1L2, SPCS3, TENM4, TSTD2, NKAPD1, MTRR, PCNX2, SPEN, HECTD4, PAIP1, SLC34A1, NEK6, LYSMD4, PIGL, SLC6A15, TLX1, CHD6, SYT14, CNTRL, ALX4, SALL1, ATPAF1, TSLIG3B, ATM, R3HDM1, KIAA0232, NNT, CNOT6L, TYW1, ASPH, NBPF15, SON, CCT8, PSMC5, POM121C, PREP, AHNAK2, FNIP2, TTBK1, NALCN, CTSZ, STIL, NETO1, ZC2HC1C, RFTN1, AKAP9, GCC2, POFUT2, TUFM, ZFC3H1, EPHB2, KRT12, CFAP74, INA, TRIM64B, C2CD2L, ANAPC5, DCAF8, ANGPTL5, RCOR1, RAB3GAP2, DOCK6, CNTNAP3B, CPN2, RP1, TACC2, SOX11, JUP, KRT2, RABEP2, DPY19L2, ITPRID2, ZNF518A, SH3PXD2A, DENND2A, KCNA10, ASXL3, CTR9, INTS5, ITIH6, DMXL1, CASR, MYH13, FAABTP, CDCA2, BAIAP2L2, BAG5, UVSSA, TEX11, SKIC3, UBAP2L, CASP8AP2, PTGER4, LAMC3, TENT4A, SRPK3, UAP1, SLC9A4, RGL1, GJA8, RPH3A, KIF5C, CUBN, ARHGAP33, FER1L5, CALCRL, RAB28, NUP210L, PPRC1, ABCC10, ERLEC1, GAPVD1, VSTM2A, PSMD6, POLQ, RPS6, BTBD9, CDH24, AKAP5, MTCL3, PAPOLA, KDM5A, RELN, MAP1A, CKAP2, TUT7, PCDHB12, TGFB3, TTN, PAF1, API5, SYNRG, D2HGDH, SIGLEC12, ABCG5, ARHGEF28, DHX16, CFHR2, PLCB1, MN1, GBP2, IFT80, DCDC2, ANKRD26, HERC3, SFT2D3, KCNN2, STAG1, STXBP2, ABCF1, CCDC180, KIF1B, IFI44, CHD5, THAP4, HEG1, MMP14, ARFGEF3, PRDM8, OSBPL9, RPIA, RFX4, GRK5, COP1, EGR2, DLG5, HCAR2, FAM120A, SLC26A4, BLTP3B, ABLIM3, SOAT1, OTOA, ATXN7, KIF3A, EPHA1, PRDM1, TAP2, RBBP6, MEP1B, ELAPOR1, RPTOR, TPCN1, SLC6A19, ZNF410, FKBP15, HNRNPA1, NBPF20, CLCN3, SOS1, TMTC2, TCF20, CXCR4, CLPX, TNRC6A, MYOCD, GOLGA6B, CDH19, ROBO2, CRAMP1, LCOR, PIK3CG, PEG3, RGPD4, GRIK5, ANPEP, TSHZ3, PRM3, E2F7, PTGDR, ERC1, ZDHHC5, AFF4, MPRIP, PTPRZ1, CARNS1, RPS6KA2, PCLO, SLC35F5, SLC26A6, CYP4F3, RAD23B, IL17RD, TRERF1, ARNT, EOMES, HERC1, DHX9, MRPS18B, LTB4R, SLC38A11, FYB1, PLXNA1, RHAG, MME, NCBP2L, RNFT2, RSKR, ZNF644, TSPAN9, HKDC1, TTC3, USP4, SLC19A1, DSP, PTH1R, NUFIP2, ENDOV, PREX1, ANKRD17, RPS18, ADAM32, BNIP3, YEATS2, NCKAP5L, BTG3, MUC6, PGBD3, NEDD1, EYA1, BACE2, ADCY8, SERPINA10, POTEA, IGFBP2, KRT4, CRTC1, IRGC, MUS81, PCDHGA12, ERCC3, KIAA0513, ESRRG, TMEM219, SYT3, LGR5, SEMA6B, NCAPD3, CREBRF, ADCK1, MAML3, PPP1R7, LMX1A, MED13, WEE2, C19orf18, IGBP1, NBPF11, CARMIL3, SRP54, STAT2, MYO18B, DDI2, NBEA, PCDHA1, FOCAD, CHD9, RHNO1, IGHMBP2, TBX18, PRODH, CELF2, STARD9, ZNF254, ISG20L2, POU4F1, DNM2, USP47, COG1, BCL6B, TSC22D2, CD1B, CAPRIN2, SZT2, NUTM2A, TRIM32, ABCA10, MAST3, BBX, TEAD2, XPNPEP1, NBPF26, LRRC41, RORB, MON1A, MAGEA2, RLF, FSIP2, ITPR1, BLOC1S3, ZMYM4, SECISBP2L, FZD5, AFG2A, KIF27, LMNA, ASAP2, GRHL1, DNAJC8, LAMA5, C1QTNF9B, PCNX4, TEX10, HNRNPF, IWS1, KIZ, SHISA9, FAM161A, DOCK4, MCM7, HOOK3, AKAP6, SKIC8, EHD4, PLEKHH1, ING5, ZNF852, PPP1R12B, PAN2, INS-IGF2, HIVEP1, C2orf68, PTPRB, BPIFB3, FRMPD1, SOX6, PCDHB14, LPCAT2, WRNIP1, TRIM5, ADGRG2, AGBL5, UBR5, TRAK2, SHC4, ADRB2, NBPF14, EIF4ENIF1, VPS13B, STRADA, ATP11A, GARNL3, IP6K1, GATA4, KRT1, AFF3, AKAP10, NOL4L, PLEKHA5, GABPB2, HSD17B12, NBAS, PRKD1, TRPM7, EDEM2, SH3KBP1, MBD5, BLVRA, NUTM2F, RBM20, APLF, AHDC1, RASGRF1, ARMC8, MYOF, KIAA0319L, ABHD8, PCDH11Y, LINGO1, GRAMD1C, RAB15, CUL9, MEX3B, EHBP1L1, STK24

Column: 41598_2017_5960_MOESM3_ESM.xlsx-Supplementary_Table_3-Unnamed_123
Caption: kinase substrates from PhosphoSitePlus6, we generated high, medium and low stringency consensus motifs for **3**  Supplementary Table 3
Genes (382): MUC6, TNKS, NUTM2F, TCF4, ZNF609, GAS2, ZPR1, NDRG1, TNKS2, TICRR, SSH3, EBF2, ACD, OLIG3, EPOR, COL3A1, BRSK1, HIF1A, MYCBP2, PIK3C2B, MYPN, PACS2, MAP3K9, CD93, GAS2L1, KAT2A, SLC4A2, ISL2, MCPH1, EXD3, KLHL1, SZT2, PWWP2A, CTTNBP2, SCARA3, AHCTF1, ZFHX4, FAM53A, ATXN7, MIXL1, TBX18, EMSY, PPP1R13B, FAM114A1, GPR143, NTPCR, PSD4, COP1, HES2, ADD1, RFX1, POLR2A, HSPA12B, SLC49A3, NFATC3, RSAD1, MAP3K12, PER1, TPBGL, TOM1L2, IRS1, COL4A1, YJU2, SHKBP1, PRAG1, CNTNAP1, ASAP3, RBBP6, BTBD6, FBF1, REXO1, COL18A1, SUCO, ARRDC1, TEF, MICALL1, P3H3, SIX6, OBSCN, SOCS6, SLC24A1, COL19A1, SKOR2, EIF4G1, SPACA3, CEP68, CRCT1, RGL3, RSRC2, KRABD3, COL5A2, XRCC1, AKNA, THRAP3, APOBR, ANKRD13B, MED13L, RETREG3, PRRC2C, MMP11, COL12A1, NEFH, BCLAF1, RNF223, MUC16, PFKFB3, FAM47A, WWC2, CIPC, TCP11L2, CREM, KLF4, TRERF1, MUC5B, ARID4B, GIMAP6, RNF31, MYO16, PLCB3, REV3L, DIDO1, SPEG, CCNT2, COL2A1, KMT2B, MUC2, SMTN, CHAF1A, BPTF, KANK2, COPG2, CIC, CEP290, PCF11, SRRM2, ASTN2, ECT2, VPS9D1, ZC3H18, KLHDC7B, ZNF692, DNAJC30, CADPS2, CAMTA2, CCM2L, PAX8, BRCA2, FGFBP2, RNPS1, IER5, NHSL2, ASXL1, CDC42BPG, ERN1, ADRB1, PPP2R3A, BICRA, ASTL, HOXB4, TRPC1, RFNG, SRRM3, SNX30, COL1A1, BAG6, SSTR1, SUDS3, GPR119, TRIL, TACC2, CLASRP, KLF16, LTBP4, FARP2, MCM3AP, KMT5C, TEX2, ARID1A, NEK4, KRT35, RGL2, LRRK1, RBM33, MAST2, MAP7D1, TTBK2, BAZ2B, PHRF1, GOLGA3, NYAP2, CLK4, EFS, MED13, TAGAP, ICE2, ARHGEF17, ASXL2, SETD1B, S1PR3, SNX2, SREK1, LSG1, TRHDE, MAP3K11, PRDM2, TRAPPC12, LCAT, KIAA1671, SFSWAP, CARMIL1, CHIC1, NT5C1B, DMWD, FBRSL1, HS3ST4, NCKAP5, TEPSIN, MEX3D, MUC12, SPATA20, MYO15A, SRRM1, NECAP1, ZBTB2, INPP5F, PRR36, COL4A3, KCNC3, TAF9, MUC4, EGR1, C2CD4B, ZNF577, FAM169A, COL4A6, CLASP1, AMOT, WNT6, PPP1R37, HTT, DBP, KIF26B, NR4A1, RGS12, ZBTB4, NCKAP5L, PPIG, SRRM4, MGA, TMEM245, ZC3H3, ZFHX3, TRIM24, TRABD2A, DAAM2, EPOP, GSC2, PABIR2, PEAK1, INPP5J, NCCRP1, MUC19, KANK3, CCDC102A, RUSC2, SRSF2, MAP1S, CCDC13, WNK4, RTEL1, GREB1L, RFLNA, IGDCC4, MUC17, ISM2, NSD1, RAD18, MAP2, FHIP1B, PEX6, MAP3K21, CITED2, FBH1, URB1, PCGF2, PPP4R3A, SRGAP3, PLEKHG6, TET3, SNCAIP, MAP3K4, MAPT, RPRD2, WTIP, LPIN1, PNN, AAAS, ENPEP, PDZRN3, ARHGAP27, RP1L1, APC, GPR162, SRCAP, HOXB2, SLC7A4, TCF3, SYNJ1, NT5C1B-RDH14, HECTD4, ZIC5, CHAMP1, HOXA11, POGZ, OLIG2, KLHL3, CACNA1G, NCOR2, MINDY2, ZNF212, SFPQ, JPH2, SAMD1, LTBP1, COL16A1, ZBTB45, SH2D3C, SSC5D, KIF23, ARHGAP44, RLIM, ZBTB32, CNGB1, ARAP3, CEP164, PPP1R3D, SHANK1, LRP2, CAVIN3, CBX2, NUTM2G, CEBPA, ENTREP2, SH3BP1, SIX5, SCRIB, RUSC1, KLF6, RRP1B, INSM2, ADRM1, GRID2IP, GIGYF1, SCAF1, ARMC5, TAF8, BCAS3, EML3, ANKS1B, COL7A1, ANO8, NEDD4, TOX3, RHOBTB2, CHPF2, SEL1L3, EIF4G3, CORO7, MARCO, FAT4, RENBP, SP7, ZNF219, TOX2, CCDC154, AP4M1, DCLK1, COL11A1, ARID3B, TMEM131, SYNPO2L, IER5L

Column: 41598_2017_5960_MOESM3_ESM.xlsx-Supplementary_Table_3-Unnamed_124
Caption: kinase substrates from PhosphoSitePlus6, we generated high, medium and low stringency consensus motifs for **3**  Supplementary Table 3
Genes (211): FPGT-TNNI3K, TRA2B, RASGEF1C, KMT2D, TCERG1, LRP2, ARHGAP23, MKX, TNNI3K, KLF16, SNAI1, ERN1, CMYA5, PLEKHA4, GRM5, EML3, BICC1, ACR, SMTN, CACNG4, SEC16A, CACNG2, MEGF9, CBLB, EGR1, NOL4L, AAAS, ABLIM1, FBXW9, HCN4, LENG8, CELSR1, TBC1D4, CPT2, UBR5, AKAP13, RNPS1, VIM, ZNF503, CRACD, BCL2L11, SRCAP, BSN, PPP1R37, CLASRP, CEBPB, POLD3, SH3GLB2, SETD1B, PODXL, CALCOCO1, MUC16, ZDHHC9, PLEKHG5, HAP1, STAC2, SSRP1, GATA2, CCDC166, KLKB1, DDX43, EIF4ENIF1, DST, SSTR1, EXD3, UPK2, SSC5D, ATXN2, TMEM245, LRRK1, ADGRL1, WASL, PAK4, PITPNM1, MIER1, TRPC1, TEF, RPRD2, MUC5B, SWAP70, PLEKHG6, CHTF18, CABYR, BICRA, KCNH4, SRRM2, E2F1, MED13, PLEC, LIMD1, LPIN1, ARID4B, FAM117B, RASA4B, TNS1, GPHN, CACNA1A, ESPNL, DGKK, AHCTF1, PNISR, TRAPPC12, ANKS6, PALLD, NCCRP1, MAST3, ANO8, GJA1, U2SURP, TPR, MRM3, GCM2, MAP1A, EIF4G1, TANC2, TRABD2A, UBQLN4, ELK4, TPRN, MAP4K2, PRR14, TRA2A, C16orf95, CNGB1, DENND1C, SRSF4, CCDC87, SDC3, DHX16, PRR36, MOSPD3, ZIC2, SCRIB, PCYT1B, NUP153, ZBTB4, RLIM, CACNG8, DYSF, ZEB1, DENND2A, AGBL5, ZRANB2, EPS8, PPRC1, SRSF8, USP24, ASAP3, OSBPL10, JPH4, SRRM4, PXK, NCKAP5L, MACF1, CAMTA2, PPP1R15A, MAGIX, LRRFIP1, TBX15, RASA4, SLC4A7, SCAF1, TSC1, WIZ, DSP, INTS12, SPECC1L, VAV2, MAST2, NR4A3, MCF2L2, ZIC1, POU2F1, SHC1, DUS3L, KLF6, ARHGEF40, NHSL2, TLE2, TRIM28, KLHL1, C6orf132, TMEM74, MUC17, TRARG1, NAV2, IQSEC3, CD68, YY1AP1, RTL9, TTC9B, PER1, ERICH6, VAX2, CACNA1G, MAP4, FSAF1, CIC, PBX2, TRIM33, MAP3K9, KMT2B, BAHCC1, MED13L, CHERP, PRDM2, NFATC4, SYMPK, PUF60, ZC3H3, TNRC18

Column: 41598_2017_5960_MOESM3_ESM.xlsx-Supplementary_Table_3-Unnamed_128
Caption: kinase substrates from PhosphoSitePlus6, we generated high, medium and low stringency consensus motifs for **3**  Supplementary Table 3
Genes (20): ABL2, ABL1, YES1, MRPL49, HCK, STAT5B, CTDSP1, JCAD, ARMC3, TXNDC11, FRMPD2, SH3PXD2B, GTF3C5, LCK, STAT5A, TTN, SRC, ILDR2, FYN, LYN

Column: 41598_2017_5960_MOESM3_ESM.xlsx-Supplementary_Table_3-Unnamed_132
Caption: kinase substrates from PhosphoSitePlus6, we generated high, medium and low stringency consensus motifs for **3**  Supplementary Table 3
Genes (453): CDIP1, SNX11, HEPACAM, KCNH3, EML4, EXD3, MAP1S, RAPGEF2, TEF, SNX33, ANKLE1, COL12A1, CABYR, POU2F1, CREB3L2, TNIK, FOXD1, ESPNL, SOCS7, RGL2, R3HDM2, PRP4K, KDM5C, LRP10, MAST3, MAPT, BMP6, TMEM131, ELF1, MUC4, DBNDD2, GIT1, PPP2R3A, PALB2, SALL3, COL4A3, CCDC74A, MRC2, KRTAP4-16, CT45A7, ZNF831, COL4A1, MUC3A, SASH1, MAST1, NONO, CUL4B, PDE4DIP, SHANK1, TXNDC11, POLD3, KIF11, IRX3, ZNF687, KIAA1217, COL6A6, MTSS1, TOX2, RAPGEF1, COL4A5, TULP4, VAX2, ESPN, COL19A1, TTC9B, DYRK1B, ICE1, DTX2, PDE4D, SP1, PCDH18, TMEM132E, CD68, PRDM6, HEXIM2, DYNC1LI2, TCEA3, ZNF579, MED26, AKR1B10, NOTCH3, TSC1, COL22A1, AKT1S1, FOXC2, NPDC1, SNAI1, UBQLN2, KIF1C, CDK5RAP2, DUSP7, WBP1, TLE1, RAB11FIP1, ZNF414, FOXO4, ARID4B, TANC2, MTCL3, CAMTA2, RASA4B, COL26A1, AAK1, KDM6B, XIRP2, ADCY3, NUP214, DGKK, TMEM245, CHD4, PPP1R18, SLC11A1, KRABD3, MUC20, DENND4B, RNF223, MARCKSL1, BUB1B-PAK6, ELFN1, NUDT19, COL16A1, EIF4G1, ORC1, BCL9L, RAB3IP, POLR2A, SETD1A, RPRD2, TJAP1, ANK2, COL4A2, CASC3, MUC17, ACLY, TULP1, INSM2, CT45A5, RTL8C, COL3A1, CHFR, PTBP2, PKN3, UBQLN3, SULT2B1, ZNF324B, USP34, MICAL2, NYAP1, PAN3, SIX3, SCAF1, DLG3, SRRM3, KMT2C, MICALL1, SFPQ, PPP1R15A, TNS4, MRTFA, CLEC11A, BCL7C, TTLL10, HECTD4, TAF3, PACS1, PHF1, FAM110A, CIT, ROBO3, COL27A1, ZFR, PROSER3, SH3BP1, NKX1-2, PATJ, IQCE, XPO6, DNM1, CPEB3, PPP1R37, LAMP2, LEO1, NR3C1, KAT5, MATN3, COL5A2, MUC5B, ALKBH5, TMEM278, PPP1R12B, EPC1, HIF1A, CP, CIC, FNDC1, CAP1, HOXC4, NACA, CLCA4, RABL6, ACAN, KIAA0319, SP7, ANK3, KISS1, TOX, CACNA1G, TNRC18, ZFHX2, MTM1, FBXO10, CRYBG3, KMT2B, MLLT10, COL11A1, ANKRD13B, WNK4, MECP2, CASKIN1, SCARF2, C6orf132, OBSCN, GFY, SETD5, MSI1, PRDM2, N4BP1, PLCB3, MCM4, TMPRSS13, SRCAP, SRRM2, SSC5D, TRIM46, INPPL1, KLRG2, PER1, ZBTB4, XKR7, VXN, PRR12, MEF2D, DUSP8, SRRM1, WDR54, SOX9, SEBOX, PDE3B, KANSL3, DNM3, SRC, MIDN, SMTNL2, CHAF1B, HELZ, MLXIPL, SYNPO2L, KBTBD11, ACD, SSTR1, COL2A1, RLIM, DCLK2, SYNPO, DCTN1, MED13L, NR4A1, SYN1, CT45A6, LYSMD2, ATXN7, ARHGAP44, LDB3, HMGA1, JPH2, TLE3, NCOR2, MAPK8IP2, NHS, COL17A1, POM121L12, PHF2, CCDC74B, SMTN, EP300, DACT3, NR4A2, AFAP1L2, CNGB1, KLF16, TONSL, SATB2, BAHCC1, EVC, RGL3, MSL3, HIVEP2, GLIS2, CTBP1, USP31, HSF1, EVL, PML, NR2F1, NBEAL2, TCOF1, CENPA, IL4R, SLC7A4, PRR36, SGK2, CDRT15, CENPV, COL14A1, ZNF764, TMEM132D, ZNF444, HAP1, MUC12, SNAPC4, INHA, CUX2, PCLO, MICAL3, ZMYM1, SLC2A4RG, HERC2, MUC5AC, NPTXR, INAVA, DIP2C, ZKSCAN2, PACS2, COL11A2, DMTN, STK32C, BAZ2B, PTPRN2, CRX, NSD1, WASL, TGIF2LX, G3BP2, ZC3HC1, SPHKAP, PDGFD, DTL, HECA, MBL2, FGD1, PRTG, PLPPR3, PPP4R3A, NAV3, CIPC, ZFPL1, MAP3K11, TRDN, FOXH1, MUC6, SYT11, SCARA3, SNORC, PDK1, TNS1, ARHGEF5, ACR, BCLAF1, EPN1, HEG1, DCLK1, SH3PXD2A, BCL9, GRM1, BLTP1, KLHL13, ATG12, MAP7D1, NEDD4L, EPOP, DOC2B, PPM1D, CLASRP, CT45A1, CCNF, PXK, PRRC2A, ALPK3, COL4A4, GAS2, ATAD5, PNPLA6, RECQL4, ZNF385A, RUNX3, RIMS2, SCRIB, WNK1, RASA4, MAPK8IP3, CT45A3, SI, TSHZ1, AMHR2, KLHL1, COL18A1, MAST2, PGCKA1, TRAPPC12, EP400, GP1BA, UNK, GPSM3, KMT2D, COL13A1, BCORL1, AGAP2, TRIOBP, ZC3H18, NCKAP5L, ZC3H4, MAP3K10, ENKD1, TNFRSF8, TLE2, KIF26B, MAP2, EPB41L1, U2SURP, CDR2, TP53BP1, NCKAP5, KMT2E, FAM114A1, NFATC3, TCP11L2, SYNE1, DNM2, TNKS, CD300LF, FER1L6, MARCO, RIPOR1, CMTR1, PTPRF, UBL7, TRIP12, MUC2, RNPS1, LAMP1, MUC16, ARHGEF17, RELL1

Column: 41598_2017_5960_MOESM3_ESM.xlsx-Supplementary_Table_3-Unnamed_134
Caption: kinase substrates from PhosphoSitePlus6, we generated high, medium and low stringency consensus motifs for **3**  Supplementary Table 3
Genes (14): SLC5A7, BRAF, PCED1A, MAP4K1, IPCEF1, LCP2, HOXA11, SRRM2, CARD11, P2RY4, SPEG, POC1A, RBM14, MAP3K11

Column: 41598_2017_5960_MOESM3_ESM.xlsx-Supplementary_Table_3-Unnamed_136
Caption: kinase substrates from PhosphoSitePlus6, we generated high, medium and low stringency consensus motifs for **3**  Supplementary Table 3
Genes (5): RPTOR, CILK1, KIF3A, MAK, BAG6

Column: 41598_2017_5960_MOESM3_ESM.xlsx-Supplementary_Table_3-Unnamed_137
Caption: kinase substrates from PhosphoSitePlus6, we generated high, medium and low stringency consensus motifs for **3**  Supplementary Table 3
Genes (36): INSR, GFRA1, ARHGEF33, NHS, WSCD2, SORCS3, NOC4L, IRS1, TNNI3K, SLC12A6, KCNT2, PAK6, FBLN1, AQR, COL5A1, IGF1R, TEAD3, UNC13C, PPP1R9B, CAPN12, HOXB13, SF3B1, ITGAV, NTRK1, INSRR, RFX8, HRNR, TARS1, WHRN, ZFP42, AHI1, TP53BP2, CCDC82, TRAM1L1, CCDC18, FPGT-TNNI3K
